Gene lists read by software from the paper's tables and supplementary files (Rummagene). Names were converted to human gene symbols, whatever the organism studied; row order is not kept.

Genes (196): ANLN, ANP32B, ANP32E, ARHGAP11A, ARL6IP1, ASF1B, ASPM, AURKA, AURKB, BIRC5, BORA, BRCA2, BUB1, BUB1B, BUB3, CALM2, CBX5, CCDC34, CCNA2, CCNB1, CCNB2, CCNF, CDC20, CDC25B, CDC25C, CDCA2, CDCA3, CDCA5, CDCA8, CDK1, CDKN2D, CDKN3, CENPA, CENPE, CENPF, CENPK, CENPM, CENPN, CENPS, CENPU, CENPW, CEP152, CEP55, CIP2A, CIT, CKAP2, CKAP2L, CKAP5, CKS1B, CKS2, DBF4, DEK, DEPDC1, DEPDC1B, DHFR, DIAPH3, DLGAP5, DSCC1, DTYMK, E2F8, ECT2, EMC9, ESCO2, FAM111A, FAM111B, FANCD2, FANCI, FOXM1, G2E3, GAS2L3, GPSM2, GTSE1, H1-10, H1-3, H1-4, H1-5, H2AC20, H2AX, H2AZ1, H2AZ2, H3-3A, H3C2, H4C3, HJURP, HMGB1, HMGB2, HMGB3, HMGN1, HMGN2, HMMR, HNRNPA2B1, HNRNPA3, HP1BP3, INCENP, JPT1, KIF11, KIF14, KIF15, KIF18A, KIF18B, KIF20A, KIF20B, KIF22, KIF23, KIF2C, KIF4A, KIFC1, KNL1, KNSTRN, KPNA2, LBR, LMNB1, LSM3, LSM5, MAD2L1, MELK, MIS18BP1, MKI67, MND1, MXD3, NASP, NCAPD2, NCAPD3, NCAPG, NCAPG2, NCAPH, NDC80, NEIL3, NEK2, NMU, NUCKS1, NUDT1, NUF2, NUSAP1, ORC6, PARPBP, PBK, PCLAF, PHF19, PHGDH, PIF1, PIMREG, PKMYT1, PLK1, POC1A, POLQ, PRC1, PRR11, PSIP1, PSRC1, PTMA, PTTG1, RACGAP1, RAD21, RAD51AP1, RANGAP1, RPA3, RPL39L, RRM1, RRM2, SACK1D, SASS6, SGO1, SGO2, SHCBP1, SKA1, SKA2, SKA3, SMC2, SMC4, SPAG5, SPC24, SPC25, SPDL1, STMN1, TACC3, TICRR, TIPE1, TK1, TMPO, TOP2A, TPX2, TROAP, TTK, TUBA1B, TUBA1C, TUBB, TUBB4B, TYMS, UBALD2, UBE2C, UBE2S, UBE2T, VRK1, WDR62, ZWINT
Column: 13046_2026_3668_MOESM1_ESM.xlsx-SData_1-Unnamed_1

Genes (197): ANLN, ANP32B, ANP32E, APOLD1, ARHGAP11A, ARHGEF39, ARL6IP1, ASPM, AURKA, AURKB, BARD1, BIRC5, BORA, BRCA1, BRCA2, BUB1, BUB1B, BUB3, CCDC18, CCDC34, CCNA2, CCNB1, CCNB2, CCNF, CDC20, CDC25B, CDC25C, CDCA2, CDCA3, CDCA5, CDCA8, CDK1, CDK5RAP2, CDKN2D, CDKN3, CENPA, CENPE, CENPF, CENPK, CENPL, CENPM, CENPN, CENPU, CENPW, CEP55, CIP2A, CIT, CKAP2, CKAP2L, CKAP5, CKS1B, CKS2, DBF4, DEPDC1, DEPDC1B, DIAPH3, DLGAP5, DTYMK, DYNLL1, E2F7, E2F8, ECT2, ERCC6L, ESCO2, EZH2, FANCD2, FANCI, FBXO43, FOXM1, GAS2L3, GGH, GINS1, GTSE1, H1-0, H1-10, H1-3, H1-4, H1-5, H2AC20, H2AJ, H2AX, H2AZ1, H2AZ2, H3C2, H4C3, HJURP, HMGB1, HMGB2, HMGB3, HMGN2, HMGN3, HMMR, HNRNPA2B1, HP1BP3, HROB, INCENP, IQGAP3, ITGB3BP, JPT1, KIF11, KIF14, KIF15, KIF18A, KIF18B, KIF20A, KIF20B, KIF22, KIF23, KIF2C, KIF4A, KIFC1, KNL1, KNSTRN, KPNA2, LBR, LGALS1, LMNB1, LSM5, MAD2L1, MELK, MIS18BP1, MKI67, MND1, MTFR2, MXD3, MZT1, NCAPD2, NCAPG, NCAPG2, NCAPH, NDC80, NDE1, NEIL3, NEK2, NMU, NSD2, NUCKS1, NUF2, NUSAP1, OIP5, ORC6, PARPBP, PBK, PCLAF, PGP, PHF19, PIF1, PKMYT1, PLK1, POC1A, POLQ, PRC1, PRR11, PSRC1, PTMA, PTTG1, RACGAP1, RAD21, RAD51AP1, RANGAP1, RPA3, RPL39L, RUMY4, SACK1D, SAPCD2, SGO1, SGO2, SHCBP1, SKA1, SKA2, SKA3, SMC2, SMC4, SPA17, SPAG5, SPC24, SPC25, SPDL1, STMN1, TACC3, TICRR, TK1, TMPO, TOP2A, TPX2, TRIM59, TROAP, TTK, TUBA1B, TUBA1C, TUBB, TUBB4B, UBALD2, UBE2C, UBE2S, UBE2T, ZWINT
Column: 13046_2026_3668_MOESM1_ESM.xlsx-SData_1-Unnamed_2

Genes (200): ACYP1, ALYREF, ANLN, ANP32E, ARHGAP11A, ARHGEF39, ARL6IP1, ASF1B, ASPM, AURKA, AURKB, BCL2L12, BIRC5, BRD8, BUB1, BUB1B, BUB3, CALM2, CBX5, CCDC18, CCDC34, CCNA2, CCNB1, CCNB2, CCNF, CDC20, CDC25C, CDCA2, CDCA3, CDCA8, CDK1, CDK5RAP2, CDKN3, CENPA, CENPE, CENPF, CENPK, CENPL, CENPM, CENPN, CENPU, CENPW, CENPX, CEP135, CEP55, CIT, CKAP2, CKAP2L, CKAP5, CKS1B, CKS2, CSE1L, DBF4, DDIAS, DEK, DEPDC1, DEPDC1B, DHFR, DIAPH3, DLGAP5, DTYMK, DYNLL1, ECT2, ESCO2, FAM111A, FANCI, FBXO5, FOXM1, GAS2L3, GEN1, GPSM2, GTSE1, H1-3, H1-4, H1-5, H2AC20, H2AX, H2AZ1, H2AZ2, H3-3A, H3C2, H4C3, HJURP, HMGB1, HMGB2, HMGB3, HMGN2, HMMR, HP1BP3, HSP90AA1, ILF2, IQGAP3, JPT1, KIF11, KIF14, KIF15, KIF18A, KIF20A, KIF20B, KIF22, KIF23, KIF2C, KIF4A, KIF5B, KIFC1, KMT5A, KNL1, KNSTRN, KPNA2, LBR, LMNB1, LRR1, LSM5, MAD2L1, MELK, MIS18A, MIS18BP1, MKI67, MND1, MNS1, MXD3, MYBL2, NCAPD2, NCAPD3, NCAPG, NCAPG2, NCAPH, NDC80, NEIL3, NEK2, NUCKS1, NUDT1, NUF2, NUSAP1, OIP5, ORC6, PA2G4, PARPBP, PBK, PCLAF, PGP, PHF19, PIF1, PIMREG, PLK1, POC1A, POLQ, PRC1, PRKDC, PRR11, PSRC1, PTGES3, PTMA, PTTG1, RACGAP1, RAD21, RAD51AP1, RAN, RANBP1, RANGAP1, RPA3, RRM1, RRM2, RTKN2, RUMY4, SACK1D, SAPCD2, SGO1, SGO2, SHCBP1, SIVA1, SMC2, SMC4, SNRPG, SPAG5, SPC25, SPDL1, STIL, STMN1, TACC3, TICRR, TIPE1, TK1, TMEM106C, TMPO, TOP2A, TPX2, TROAP, TTK, TUBA1B, TUBA1C, TUBB, TUBB4B, TYMS, UBE2C, UBE2S, UBE2T, VDAC3, ZMYM1, ZWINT
Column: 13046_2026_3668_MOESM1_ESM.xlsx-SData_1-Unnamed_3

Genes (197): ACTA2, ALDH7A1, ANLN, ANP32B, ANP32E, ARHGAP11A, ARL6IP1, ASPM, ATAD2, AURKA, AURKB, BIRC5, BLM, BORA, BRCA1, BUB1, BUB1B, BUB3, CALM2, CALM3, CBX5, CCDC18, CCNA2, CCNB1, CCNB2, CCNF, CDC20, CDCA2, CDCA3, CDCA5, CDCA8, CDK1, CDKN2C, CDKN2D, CDKN3, CENPA, CENPE, CENPF, CENPI, CENPK, CENPM, CENPN, CENPU, CENPW, CEP55, CEP70, CHRNA5, CIT, CKAP2, CKAP2L, CKAP5, CKS1B, CKS2, DEK, DEPDC1, DEPDC1B, DHFR, DIAPH3, DLGAP5, DTYMK, DUT, E2F8, ECT2, EEF1AKMT2, EMC9, ENKUR, ERCC6L, ESCO2, ESPL1, FAM111A, FANCI, FOXM1, GPSM2, GTSE1, H1-10, H1-2, H1-3, H1-4, H1-5, H2AC20, H2AX, H2AZ1, H2AZ2, H3C2, H4C3, HDGF, HJURP, HMGB1, HMGB2, HMGN2, HMMR, HNRNPA2B1, HP1BP3, INCENP, IQGAP3, ITGB3BP, JPT1, KIF11, KIF14, KIF15, KIF18A, KIF18B, KIF20A, KIF20B, KIF23, KIF2C, KIF4A, KIFC1, KMT5A, KNL1, KNSTRN, KPNA2, LBR, LMNB1, LMNB2, LSM5, MAD2L1, MELK, MIS18A, MIS18BP1, MKI67, MND1, MXD3, MYBL2, MZT1, NCAPD2, NCAPD3, NCAPG, NCAPG2, NCAPH, NDC80, NEIL3, NEK2, NEURL1B, NMU, NUCKS1, NUF2, NUSAP1, OIP5, PARPBP, PBK, PCLAF, PHF19, PIF1, PIMREG, PLK1, PLK4, POLQ, PRC1, PRR11, PSRC1, PTMA, PTMS, PTTG1, RACGAP1, RAD21, RAD51AP1, RAD54L, RAN, RANBP1, RCCD1, RIBC2, RPA3, RPL39L, RRM1, RRM2, RTKN2, SACK1D, SAPCD2, SGO1, SGO2, SKA1, SKA2, SMC2, SMC4, SPAG5, SPC25, STMN1, TACC3, TIPE1, TK1, TMPO, TOP2A, TPX2, TROAP, TTK, TUBA1B, TUBA1C, TUBB, TUBB4B, TYMS, UBE2C, UBE2S, UBE2T, USP13, WEE1, ZWINT
Column: 13046_2026_3668_MOESM1_ESM.xlsx-SData_1-Unnamed_4

Genes (198): AAMDC, ANLN, ANP32B, ANP32E, ARHGAP11A, ARHGEF39, ARL6IP1, ASF1B, ASPM, AURKA, AURKB, BIRC5, BRCA1, BUB1, BUB1B, BUB3, CALM2, CALM3, CAVIN3, CBX5, CCNA2, CCNB1, CCNB2, CCNF, CDC20, CDC25B, CDC25C, CDCA2, CDCA3, CDCA4, CDCA5, CDCA8, CDK1, CDKN3, CENPA, CENPE, CENPF, CENPK, CENPL, CENPN, CENPU, CENPW, CEP295, CEP55, CEP70, CIP2A, CIT, CKAP2, CKAP2L, CKAP5, CKS1B, CKS2, CLGN, CMC2, CTSV, DBF4, DEK, DEPDC1, DEPDC1B, DIAPH3, DLGAP5, DTYMK, DYNLL1, E2F8, ECT2, EFCAB11, EMC9, ESCO2, EXOSC8, FAM111A, FBXO5, FOXM1, GAS2L3, GGH, GTSE1, H1-3, H1-4, H1-5, H2AC20, H2AX, H2AZ1, H2AZ2, H3-3B, H4C3, HJURP, HMG20B, HMGB1, HMGB2, HMGB3, HMGN1, HMGN2, HMMR, HNRNPA2B1, HP1BP3, HSP90AA1, HYLS1, ILF2, INCENP, JPT1, KIF11, KIF14, KIF15, KIF18A, KIF20A, KIF20B, KIF22, KIF23, KIF2C, KIF4A, KIFC1, KNL1, KNSTRN, KPNA2, LMNB1, LMNB2, LSM5, MAD2L1, MELK, METTL4, MIS18A, MIS18BP1, MKI67, MND1, MZT1, NCAPD3, NCAPG, NCAPG2, NCAPH, NDC1, NDC80, NEK2, NEURL1B, NMU, NUCKS1, NUDT1, NUF2, NUSAP1, ORC6, PARPBP, PBK, PCLAF, PHF19, PIF1, PLK1, POC1A, POLH, POLQ, PRC1, PRR11, PSRC1, PTMA, PTMS, PTTG1, RACGAP1, RAD21, RAD51AP1, RDM1, RFC3, RPL39L, RRM2, RTKN2, SACK1D, SGO1, SGO2, SHCBP1, SKA1, SKA3, SMC4, SPA17, SPAG5, SPC25, SPDL1, STIL, STMN1, TACC3, TBC1D31, TK1, TMPO, TOP2A, TPX2, TRAIP, TRIP13, TROAP, TTK, TUBA1B, TUBA1C, TUBB, TUBB4B, TUBG1, TYMS, UBALD2, UBE2C, UBE2S, UBE2T, USP1, VRK1, ZNF786, ZWINT
Column: 13046_2026_3668_MOESM1_ESM.xlsx-SData_1-Unnamed_5

Genes (197): ADGRE5, ANKRD11, ANLN, ANP32B, ANP32E, ARHGAP11A, ARHGEF39, ARL6IP1, ASPM, AURKA, AURKB, BIRC5, BLM, BORA, BRD8, BUB1, BUB1B, BUB3, CALM2, CBX5, CCDC121, CCDC18, CCDC34, CCNA2, CCNB1, CCNB2, CCNF, CDC20, CDC25B, CDC25C, CDCA2, CDCA3, CDCA8, CDK1, CDK2AP2, CDKN2D, CDKN3, CENPA, CENPE, CENPF, CENPK, CENPL, CENPN, CENPU, CENPW, CEP55, CEP97, CIT, CKAP2, CKAP2L, CKAP5, CKS1B, CKS2, CNTRL, DBF4, DCTN3, DEK, DEPDC1, DEPDC1B, DGCR6, DIAPH3, DLGAP5, DTYMK, DYNLL1, E2F8, ECT2, EFHC2, ESCO2, FAM111A, FIG4, FOXM1, GAS2L3, GDF15, GPSM2, GTSE1, H1-0, H1-10, H1-3, H1-4, H1-5, H2AC20, H2AJ, H2AX, H2AZ1, H2AZ2, H4C3, HJURP, HMGB1, HMGB2, HMGB3, HMGN2, HMMR, HNRNPA2B1, HNRNPA3, HP1BP3, HSP90B1, HYLS1, ITGB3BP, JPT1, KIF11, KIF14, KIF15, KIF18A, KIF20A, KIF20B, KIF22, KIF23, KIF24, KIF2C, KIF4A, KIFC1, KMT5A, KNL1, KNSTRN, KPNA2, LBR, LGALS1, LMNB1, LMNB2, MAD2L1, MELK, MIS18BP1, MKI67, MND1, MNS1, MTFR2, MXD3, MZT1, NCAPD2, NCAPD3, NCAPG, NCAPH, NDC80, NDE1, NEIL3, NEK2, NEURL1B, NMU, NUCKS1, NUF2, NUSAP1, OIP5, PARPBP, PBK, PCLAF, PIF1, PIMREG, PLK1, POC1A, POC5, PPP1R1C, PRC1, PRR11, PSMD9, PTMA, PTMS, PTTG1, RACGAP1, RAD21, RAD51AP1, RAN, RCCD1, RHEB, RRM2, SACK1D, SAPCD2, SGO1, SGO2, SHCBP1, SKA2, SKA3, SMC2, SMC4, SPAG5, SPC24, SPC25, STMN1, TACC3, TIPE1, TMPO, TMSB15A, TOP2A, TPX2, TROAP, TTF2, TTK, TUBA1B, TUBA1C, TUBB, TUBB4B, UBALD2, UBE2C, UBE2S, UBE2T, WDR76, YPEL1, ZWINT
Column: 13046_2026_3668_MOESM1_ESM.xlsx-SData_1-Unnamed_6

Genes (198): ANLN, ANP32B, ANP32E, ARHGAP11A, ARHGEF39, ARL6IP1, ASF1B, ASPM, ATAD2, AURKA, AURKB, BIRC5, BRCA1, BRCA2, BUB1, BUB1B, BUB3, CALM2, CBX5, CCNA2, CCNB1, CCNB2, CCNF, CDC20, CDC25B, CDC25C, CDCA2, CDCA3, CDCA4, CDCA5, CDCA8, CDK1, CDKN3, CENPA, CENPE, CENPF, CENPH, CENPI, CENPK, CENPM, CENPN, CENPU, CENPW, CENPX, CEP55, CIP2A, CIT, CKAP2, CKAP2L, CKAP5, CKLF, CKS1B, CKS2, DBF4, DEPDC1, DEPDC1B, DHFR, DIAPH3, DLGAP5, DTYMK, ECT2, ERCC6L, ESCO2, ESPL1, FAM111A, FAM111B, FANCD2, FANCI, FBXO5, FEN1, FOXM1, GGH, GINS1, GTSE1, H1-3, H1-4, H1-5, H2AC20, H2AJ, H2AX, H2AZ1, H2AZ2, H3-3A, H3-3B, H4C3, HJURP, HMGB1, HMGB2, HMGB3, HMGN2, HMMR, HNRNPA2B1, HNRNPA3, HP1BP3, HSP90AA1, INCENP, IQGAP3, JPT1, KIF11, KIF14, KIF15, KIF20A, KIF20B, KIF22, KIF23, KIF2C, KIF4A, KNL1, KNSTRN, KPNA2, LBR, LMNB1, LSM3, LSM5, MAD2L1, MELK, MIS18A, MKI67, MND1, MTFR2, MXD3, MYBL1, NCAPD2, NCAPD3, NCAPG, NCAPG2, NCAPH, NDC1, NDC80, NEK2, NMU, NSD2, NUCKS1, NUF2, NUSAP1, OIP5, ORC6, PARPBP, PBK, PCLAF, PHF19, PIF1, PIMREG, PLK1, PPIA, PRC1, PRR11, PSAT1, PSRC1, PTMA, PTTG1, RACGAP1, RAD21, RAD51AP1, RAN, RANBP1, RBM8A, RDM1, RHNO1, RRM1, RRM2, SACK1D, SAPCD2, SGO1, SGO2, SHCBP1, SKA1, SKA2, SKA3, SMC2, SMC4, SNRPB, SNRPD1, SPAG5, SPC25, SPDL1, STMN1, TACC3, TEDC1, TICRR, TK1, TMEM106C, TMPO, TOP2A, TPX2, TROAP, TTK, TUBA1B, TUBA1C, TUBB, TUBB4B, TUBG1, TYMS, UBE2C, UBE2S, UBE2T, VRK1, ZWINT
Column: 13046_2026_3668_MOESM1_ESM.xlsx-SData_1-Unnamed_7

Genes (199): ACYP1, ANLN, ANP32B, ANP32E, ARHGAP11A, ARHGAP33, ASF1B, ASPM, ATAD2, AURKA, AURKB, BCL2L12, BIRC5, BRCA2, BUB1, BUB1B, BUB3, CCDC34, CCNA2, CCNB1, CCNB2, CDC20, CDC25C, CDC45, CDCA2, CDCA3, CDCA5, CDCA8, CDK1, CDKN2D, CDKN3, CDT1, CENPA, CENPE, CENPF, CENPH, CENPI, CENPK, CENPM, CENPN, CENPU, CENPW, CEP55, CIP2A, CIT, CKAP2, CKAP2L, CKS1B, CKS2, CLSPN, COX8A, CSE1L, DDIAS, DEPDC1, DEPDC1B, DHFR, DIAPH3, DLGAP5, DNMT1, DTYMK, DUT, ECT2, EFCAB11, ERCC6L, ESCO2, ESPL1, FAM111A, FAM111B, FANCB, FANCI, FBXO5, FEN1, FOXM1, GGH, GTSE1, H1-1, H1-10, H1-3, H1-4, H1-5, H2AC12, H2AC20, H2AC21, H2AX, H2AZ1, H2AZ2, H4C3, HELLS, HJURP, HMGB1, HMGB2, HMGB3, HMGN1, HMGN2, HMMR, INCENP, IQGAP3, ITGB3BP, JPT1, KIF11, KIF14, KIF15, KIF18A, KIF20A, KIF20B, KIF22, KIF23, KIF2C, KIF4A, KNL1, KNSTRN, KPNA2, LBR, LIG1, LMNB1, LSM3, MAD2L1, MCM4, MCM7, MELK, MKI67, MND1, MTFR2, MXD3, MYBL1, MYBL2, NCAPD2, NCAPD3, NCAPG, NCAPG2, NCAPH, NDC80, NEK2, NEURL1B, NMU, NSD2, NUCKS1, NUDT1, NUF2, NUSAP1, OIP5, ORC6, PARPBP, PBK, PCLAF, PHF19, PIMREG, PLK1, POC1A, POLQ, PRC1, PRKDC, PRR11, PSRC1, PTMA, PTMS, PTTG1, RACGAP1, RAD21, RAD51AP1, RAD54B, RANBP1, RPA3, RRM1, RRM2, RTKN2, SACK1D, SGO1, SGO2, SHCBP1, SIVA1, SKA1, SKA2, SKA3, SMC2, SMC4, SNRPD1, SPAG5, SPC24, SPC25, SPDL1, STMN1, TACC3, TK1, TMEM106C, TMPO, TOP2A, TPX2, TROAP, TTK, TUBA1B, TUBA1C, TUBB, TUBB4B, TYMS, UBE2C, UBE2S, UBE2T, ZWINT
Column: 13046_2026_3668_MOESM1_ESM.xlsx-SData_1-Unnamed_8

Genes (198): ACYP1, ANLN, ANP32E, ARHGAP11A, ARHGEF39, ARL6IP1, ASF1B, ASPM, ATAD2, ATAD5, AURKA, AURKB, BIRC5, BLM, BRCA1, BUB1, BUB1B, BUB3, CALM2, CBR3, CBX5, CCNA2, CCNB1, CCNB2, CDC20, CDC25B, CDC25C, CDCA2, CDCA3, CDCA5, CDCA8, CDK1, CDKN3, CDT1, CENPA, CENPE, CENPF, CENPK, CENPM, CENPN, CENPU, CENPW, CENPX, CEP55, CHAF1A, CIP2A, CIT, CKAP2, CKAP2L, CKS1B, CKS2, CLSPN, DDIAS, DDX39A, DEK, DEPDC1, DEPDC1B, DHFR, DIAPH3, DLGAP5, DSN1, DTYMK, E2F8, ECT2, EME1, ERCC6L, ESCO2, ESPL1, FAM111B, FANCI, FBXO5, FOXM1, GAS2L3, GGH, GTSE1, H1-2, H1-3, H1-4, H1-5, H2AC12, H2AC16, H2AC20, H2AC21, H2AX, H2AZ1, H2AZ2, H2BC13, H3C4, H4C3, HELLS, HINT2, HJURP, HMGB1, HMGB2, HMGN2, HMMR, HNRNPA2B1, HSP90AA1, INCENP, ITGB3BP, JPT1, KIF11, KIF14, KIF15, KIF18A, KIF20A, KIF20B, KIF22, KIF23, KIF2C, KIF4A, KIFC1, KNL1, KNSTRN, KPNA2, LMNB1, LMNB2, LSM4, LSM5, MAD2L1, MELK, MIS18A, MIS18BP1, MKI67, MND1, MNS1, MTFR2, MXD3, MYBL2, MZT1, NASP, NCAPD2, NCAPD3, NCAPG, NCAPG2, NCAPH, NDC80, NEIL3, NEK2, NUCKS1, NUDT1, NUF2, NUSAP1, OIP5, ORC6, PBK, PCLAF, PIF1, PIMREG, PKMYT1, PLK1, POC1A, PRC1, PRR11, PSRC1, PTGES3, PTMA, PTTG1, RACGAP1, RAD21, RAD51AP1, RAN, RANBP1, RFC3, RPA3, RRM1, RRM2, RTKN2, SACK1D, SASS6, SGO1, SGO2, SHCBP1, SIVA1, SKA1, SKA3, SMC2, SMC4, SNRPD1, SPAG5, SPC25, STMN1, TACC3, TK1, TMPO, TOP2A, TPX2, TRIP13, TTK, TUBA1B, TUBA1C, TUBB, TUBB4B, TYMS, UBE2C, UBE2S, UBE2T, ZWINT
Column: 13046_2026_3668_MOESM1_ESM.xlsx-SData_1-Unnamed_9

Genes (200): ACTB, ANLN, ANP32B, ANP32E, ARHGAP11A, ARHGEF39, ARL6IP1, ASPM, ATAD2, ATAD5, AURKA, AURKB, BIRC5, BRCA1, BUB1, BUB1B, BUB3, CALM2, CBX3, CBX5, CCDC18, CCDC34, CCNA2, CCNB1, CCNB2, CCNF, CDC20, CDC25C, CDCA2, CDCA3, CDCA5, CDCA8, CDK1, CDKN3, CENPA, CENPE, CENPF, CENPH, CENPK, CENPM, CENPN, CENPW, CENPX, CEP55, CHEK1, CIP2A, CIT, CKAP2, CKAP5, CKS1B, CKS2, CSE1L, DEK, DEPDC1, DEPDC1B, DHFR, DIAPH3, DLGAP5, DNMT1, DTYMK, DUT, DYNC2I2, E2F8, ECT2, ENO1, ERCC6L, ESCO2, FAM111A, FANCI, FOXM1, GINS1, GPSM2, GTSE1, H1-2, H1-3, H1-4, H1-5, H2AC16, H2AC20, H2AX, H2AZ1, H2AZ2, H3-3A, H3C2, H4C3, HELLS, HJURP, HLTF, HMGB1, HMGB2, HMGB3, HMGN2, HMMR, HNRNPA2B1, HNRNPA3, HNRNPAB, HP1BP3, HSP90AA1, INCENP, ITGB3BP, JPT1, KIF11, KIF14, KIF15, KIF18A, KIF20B, KIF22, KIF23, KIF2C, KIF4A, KIFC1, KNL1, KNSTRN, KPNA2, LMNB1, LSM4, MAD2L1, MCM4, MIS18BP1, MKI67, MRPL51, MTFR2, MYBL2, MZT1, NASP, NCAPD2, NCAPD3, NCAPG, NCAPG2, NCAPH, NDC80, NEIL3, NEK2, NUCKS1, NUCLEOLIN, NUDT1, NUF2, NUSAP1, ORC6, PBK, PCLAF, PHF19, PIF1, PLK1, PPIA, PRC1, PRKDC, PRR11, PSRC1, PTGES3, PTMA, PTTG1, RACGAP1, RAD21, RAD51AP1, RAN, RANBP1, RFC3, RPA3, RPL39L, RRM1, RRM2, SACK1D, SET, SGO2, SHCBP1, SIVA1, SKA2, SMC2, SMC4, SNRPD1, SNRPG, SPAG5, SPC25, SPDL1, SRRM2, SRSF3, STMN1, TACC3, TIPE1, TK1, TMEM106C, TMPO, TOP2A, TPI1, TPM3, TPX2, TTK, TUBA1B, TUBA1C, TUBB, TUBB4B, TYMS, UBE2C, UBE2S, UBE2T, VRK1, YBX1, YWHAH, ZWINT
Column: 13046_2026_3668_MOESM1_ESM.xlsx-SData_1-Unnamed_10

Genes (197): ACYP1, ANLN, ANP32E, ANXA1, ARHGAP11A, ARHGEF39, ARL6IP1, ASPM, ATAD2, ATAD5, AURKA, AURKB, BIRC5, BORA, BRCA1, BRCA2, BTG3, BUB1, BUB1B, C18orf54, C21orf58, CALM2, CBX5, CCDC34, CCNA2, CCNB1, CCNB2, CCNF, CCSAP, CDC20, CDC25B, CDC25C, CDCA2, CDCA3, CDCA5, CDCA8, CDK1, CDKN2D, CDKN3, CENPA, CENPE, CENPF, CENPK, CENPN, CENPU, CENPW, CENPX, CEP128, CEP135, CEP55, CEP78, CIT, CKAP2, CKAP2L, CKAP5, CKS1B, CKS2, CLSPN, CPAP, DBF4, DDX39A, DEK, DEPDC1, DEPDC1B, DIAPH3, DLGAP5, DNMT1, DSCC1, DTYMK, E2F7, E2F8, ECT2, ESCO2, EZH2, FAM111A, FANCD2, FANCI, FBXO5, FOXM1, GAS2L3, GEN1, GGH, GPSM2, GTSE1, H1-3, H1-4, H1-5, H2AC20, H2AX, H2AZ1, H2AZ2, H3-3A, H4C3, HELLS, HJURP, HMGB1, HMGB2, HMGB3, HMGN2, HMMR, HNRNPA2B1, HNRNPA3, HP1BP3, INTS7, KIF11, KIF14, KIF15, KIF18A, KIF20A, KIF20B, KIF22, KIF23, KIF2C, KIF4A, KNL1, KNSTRN, KPNA2, LBR, LCA5, LIG1, LMNB1, LMNB2, LRRCC1, LSM3, LSM5, MAD2L1, MKI67, MND1, MXD3, MZT1, NCAPD2, NCAPD3, NCAPG, NCAPG2, NCAPH, NDC80, NEK2, NMU, NUCKS1, NUDT1, NUF2, NUSAP1, ORC6, PBK, PCLAF, PHGDH, PIF1, PLK1, PLK4, PRC1, PRR11, PTMA, PTTG1, RACGAP1, RAD21, RAD51AP1, RAD54B, RANBP1, RPA3, RRM1, RRM2, SACK1D, SAPCD2, SGO1, SGO2, SHCBP1, SIVA1, SKA2, SKA3, SLC9A8, SMC2, SMC4, SPC24, SPC25, SPDL1, STMN1, TACC3, TK1, TMPO, TMSB15A, TOP2A, TPX2, TROAP, TTF2, TTK, TUBA1B, TUBA1C, TUBB, TUBB4B, TYMS, UBE2C, UBE2S, UBE2T, VRK1, ZGRF1, ZNF180, ZWINT
Column: 13046_2026_3668_MOESM1_ESM.xlsx-SData_1-Unnamed_11

Genes (197): ANLN, ARHGAP11A, ARL6IP1, ASF1B, ASPM, ATAD2, AURKA, AURKB, BIRC5, BRCA1, BRCA2, BUB1, BUB1B, BUB3, C21orf58, C2orf69, CALM3, CBX5, CCDC34, CCNA2, CCNB1, CCNB2, CCNF, CDC20, CDC25B, CDC25C, CDCA2, CDCA3, CDCA5, CDCA8, CDK1, CDKN3, CDT1, CENPA, CENPE, CENPF, CENPH, CENPK, CENPN, CENPU, CENPW, CEP55, CIT, CKAP2, CKAP5, CKS1B, CKS2, CLSPN, COX8A, DEK, DEPDC1, DHFR, DIAPH3, DLGAP5, DNMT1, DTYMK, DYNLL1, E2F8, ECT2, ESCO2, FAM111B, FANCI, FEN1, FOXM1, G2E3, GAS2L3, GINS1, GINS2, GINS4, GPSM2, GTSE1, H1-3, H1-4, H1-5, H2AC16, H2AC20, H2AX, H2AZ1, H2AZ2, H3C4, H4C3, HAGH, HJURP, HMGB1, HMGB2, HMGB3, HMGN2, HMMR, HNRNPA2B1, HP1BP3, JPT1, KIF11, KIF14, KIF15, KIF18A, KIF20A, KIF20B, KIF23, KIF2C, KIF4A, KMT5A, KNL1, KNSTRN, KPNA2, LIN52, LMNB1, LMNB2, LSM5, MAD2L1, MIS18BP1, MKI67, MND1, MTERF2, MTFR2, MXD3, MYBL2, MZT1, NCAPD2, NCAPD3, NCAPG, NCAPG2, NCAPH, NDC80, NEIL3, NEK2, NEURL1B, NMU, NUCKS1, NUDT1, NUF2, NUSAP1, OIP5, ORC6, PAFAH2, PAX6, PBK, PCLAF, PHF19, PIMREG, PKN3, PLK1, PLK4, PRC1, PRR11, PSRC1, PTMA, PTMS, PTTG1, RACGAP1, RAD21, RAD51AP1, RBL1, RNF26, RPA3, RPL39L, RRM1, RRM2, SACK1D, SAPCD2, SGO1, SGO2, SHCBP1, SKA1, SKA2, SMC4, SPAG5, SPC24, SPC25, SPDL1, STMN1, TACC3, TK1, TMPO, TMSB15A, TOP2A, TOPBP1, TPX2, TRIP13, TROAP, TTK, TUBA1B, TUBA1C, TUBB, TUBB4B, TYMS, UBALD2, UBE2C, UBE2S, UBE2T, UHRF1, USP1, XRCC2, ZMYM1, ZNF165, ZRANB3, ZWILCH, ZWINT
Column: 13046_2026_3668_MOESM1_ESM.xlsx-SData_1-Unnamed_12

Genes (196): ADRA2A, ANLN, ARHGAP11A, ARHGEF39, ARL6IP1, ASF1B, ASPM, AURKA, AURKB, BIRC5, BLM, BRCA1, BRCA2, BRIP1, BUB1, BUB1B, BUB3, C4orf46, CALM2, CALM3, CASD1, CBX5, CCDC18, CCNA2, CCNB1, CCNB2, CCNF, CDC20, CDC25B, CDCA2, CDCA3, CDCA5, CDCA8, CDK1, CDKN3, CENPA, CENPE, CENPF, CENPH, CENPK, CENPL, CENPN, CENPU, CENPW, CEP55, CEP70, CEP78, CIT, CKAP2, CKAP2L, CKAP5, CKS1B, CKS2, CNTRL, DAW1, DBF4, DEPDC1, DEPDC1B, DHFR, DIAPH3, DLGAP5, DTYMK, ECT2, EFCAB7, EMC9, ENOX2, ERH, ESCO2, EXOSC8, FANCI, FDFT1, FOXM1, GAL, GAS2L3, GEN1, GGH, GJB1, GLRX5, GPSM2, GTSE1, H1-3, H1-5, H2AZ1, H2AZ2, H4C3, HJURP, HLA-DRB1, HMGB1, HMGB2, HMGB3, HMGN2, HMMR, HNRNPA2B1, HNRNPUL2, HYLS1, INCENP, ITGB3BP, JPT1, KIF11, KIF14, KIF15, KIF18A, KIF20A, KIF20B, KIF22, KIF23, KIF2C, KIF4A, KNL1, KNSTRN, KNTC1, KPNA2, LBR, LMNB1, LSM5, LYPD5, MAD2L1, MELK, MIS18BP1, MKI67, MND1, MXD3, MZT1, MZT2B, NCAPD2, NCAPD3, NCAPG, NCAPH, NDC80, NEK2, NMU, NRF1, NUCKS1, NUDCD2, NUDT1, NUF2, NUSAP1, OIP5, PBK, PCLAF, PHF19, PIF1, PLK1, POC1A, PRC1, PRIM1, PRR11, PSIP1, PSRC1, PTGES3, PTMA, PTMS, PTTG1, RACGAP1, RAD21, RAD51, RAD51AP1, RAN, RFC3, RRM2, RTKN2, SACK1D, SAPCD2, SFTA2, SGO1, SGO2, SHCBP1, SKA2, SKA3, SLCO2A1, SMC2, SMC4, SPAG5, STMN1, TACC3, TEDC1, TICRR, TK1, TMEM97, TMPO, TOP2A, TPX2, TRIM59, TROAP, TTK, TUBA1B, TUBA1C, TUBB, TUBB4B, TYMS, UBALD2, UBE2C, UBE2S, UBE2T, ZNF888, ZWINT
Column: 13046_2026_3668_MOESM1_ESM.xlsx-SData_1-Unnamed_13

Genes (196): ANLN, ARHGAP11A, ARHGAP33, ARL6IP1, ASPM, ATAD2, ATAD5, AURKA, AURKB, BIRC5, BRCA1, BUB1, BUB1B, BUB3, C21orf58, CALM2, CCDC18, CCNA2, CCNB1, CCNB2, CCNF, CDC20, CDC25B, CDC25C, CDCA2, CDCA3, CDCA5, CDCA8, CDK1, CDKN3, CENPA, CENPE, CENPF, CENPH, CENPK, CENPL, CENPN, CENPU, CENPW, CEP128, CEP135, CEP55, CEP57L1, CIT, CKAP2, CKAP2L, CKS1B, CKS2, CNTRL, DBF4, DDX39A, DEPDC1, DEPDC1B, DHFR, DHRS2, DIAPH3, DLGAP5, DNAJC9, DSCC1, DTL, DTYMK, E2F8, ECT2, ESCO2, EXOSC8, FANCA, FANCB, FANCD2, FOXM1, GAS2L3, GGH, GINS1, GPSM2, GTSE1, H2AZ1, H2AZ2, H4C3, HJURP, HMGB1, HMGB2, HMGB3, HMGN2, HMMR, HNRNPAB, HNRNPH3, HOXA1, HP1BP3, ID3, IQGAP3, JPT1, KIF11, KIF14, KIF15, KIF18A, KIF18B, KIF20A, KIF20B, KIF23, KIF2C, KIF4A, KNL1, KNSTRN, KPNA2, LGALS1, LMNB1, LSM5, LYAR, MAD2L1, MASTL, MIS18BP1, MKI67, MMP10, MND1, MPHOSPH9, MT2A, MTBP, MTFR2, MTSS2, MXD3, MYBL1, MZT1, NCAPD2, NCAPD3, NCAPG, NCAPG2, NCAPH, NDC80, NEK2, NMU, NSD2, NUCKS1, NUDT1, NUF2, NUSAP1, OIP5, ORC6, PARPBP, PBK, PCLAF, PHGDH, PIMREG, PKMYT1, PLK1, POC1A, POLQ, PRC1, PRR11, PSRC1, PTMA, PTTG1, RACGAP1, RAD21, RAD51AP1, RAD54L, RAN, RDM1, RPA3, RPL39L, RRM2, RTKN2, SACK1D, SGO1, SGO2, SHCBP1, SKA3, SMC4, SP5, SPAG5, SPC25, SRSF3, STIL, STMN1, SYTL5, TACC3, TK1, TMSB15A, TOP2A, TPX2, TROAP, TTK, TUBA1B, TUBA1C, TUBB, TUBB4B, TYMS, UBALD2, UBE2C, UBE2S, UBE2T, UHRF1, VRK1, WDR62, ZFP69B, ZNF695, ZWILCH, ZWINT
Column: 13046_2026_3668_MOESM1_ESM.xlsx-SData_1-Unnamed_14

Genes (198): ADGRE5, AKR1C1, ALDH3A1, ANLN, ANP32B, ANP32E, ANXA1, APOLD1, ARHGAP11A, ARHGEF39, ARL6IP1, ASPM, AURKA, AURKB, BCL2L12, BIRC5, BORA, BRD8, BUB1, BUB1B, BUB3, CALM2, CBR3, CCAR1, CCDC18, CCDC34, CCDC88A, CCNA2, CCNB1, CCNB2, CCPG1, CDC20, CDC25B, CDC25C, CDCA2, CDCA3, CDCA8, CDK1, CDKN2D, CDKN3, CENPA, CENPE, CENPF, CENPL, CENPN, CENPW, CEP20, CEP55, CEP70, CIP2A, CKAP2, CKAP2L, CKAP5, CKS1B, CKS2, CLGN, CNTRL, DBF4, DEK, DEPDC1, DEPDC1B, DIAPH3, DLGAP5, DTYMK, DYNLL1, ECT2, FAM111A, FDFT1, FOXM1, G2E3, GAS2L3, GEN1, GGH, GOT1, GPSM2, GTSE1, H1-10, H2AZ1, H2AZ2, H3-3B, HDGF, HJURP, HMGB1, HMGB2, HMGB3, HMGN1, HMGN2, HMGN3, HMMR, HNRNPA2B1, HP1BP3, HSP90AA1, HSPD1, ILF2, INCENP, IQGAP3, JPT1, KIF11, KIF14, KIF18A, KIF18B, KIF20A, KIF20B, KIF22, KIF23, KIF2C, KIF4A, KIF5B, KIFC1, KNL1, KNSTRN, KPNA2, LBR, LMNB1, LRR1, LSM5, LSM8, MAD2L1, MAP1B, MARCKS, MELK, MIS18BP1, MKI67, MND1, MRPL51, MXD3, MYEF2, MZT1, NCAPD2, NCAPG, NCAPH, NDC80, NDE1, NEIL3, NEK2, NEURL1B, NIBAN1, NMU, NUCB2, NUCKS1, NUF2, NUSAP1, OIP5, PBK, PHF19, PIF1, PIMREG, PLK1, PLK4, PRC1, PRR11, PSRC1, PTGES3, PTMA, PTMS, PTTG1, RACGAP1, RAD21, RAN, RANGAP1, RBM8A, RHEB, RTKN2, RUMY3, RUMY4, SACK1D, SAP30, SAPCD2, SGO1, SGO2, SHCBP1, SKA1, SKA2, SMC2, SMC4, SPAG5, SPC25, SPDL1, STMN1, TACC3, TCEA1, TIPE1, TMPO, TMSB15A, TOP2A, TPX2, TRIM59, TROAP, TTK, TUBA1B, TUBA1C, TUBB, TUBB4B, UBALD2, UBE2C, UBE2S, UBE2T, ZWINT
Column: 13046_2026_3668_MOESM1_ESM.xlsx-SData_1-Unnamed_15

Genes (198): ABCB9, ACBD7, ADGRE5, ALDH3A1, ALDH3A2, ALYREF, ANAPC15, ANLN, ANP32E, APOLD1, ARHGAP11A, ARL6IP1, ASPM, AURKA, AURKB, BIRC5, BORA, BRD8, BUB1, BUB1B, BUB3, CALM2, CALM3, CCDC18, CCDC88A, CCNA2, CCNB1, CCNB2, CCNG2, CDC20, CDC25B, CDC25C, CDCA2, CDCA3, CDCA8, CDK1, CDK11B, CDK5RAP2, CDKN3, CENPA, CENPE, CENPF, CENPK, CENPL, CENPN, CENPW, CEP55, CFL1, CIP2A, CIT, CKAP2, CKAP2L, CKAP5, CKS1B, CKS2, COQ2, COX8A, DBF4, DEPDC1, DLGAP5, DTYMK, DYNLL1, E2F8, ECT2, ELMO2, FAM234B, FOXM1, G2E3, GAS2L3, GPSM2, GTSE1, H1-0, H1-1, H1-2, H1-3, H1-4, H1-5, H2AC20, H2AC21, H2AJ, H2AX, H2AZ1, H2AZ2, H3-3A, H4C3, HJURP, HMGB1, HMGB2, HMGB3, HMGN1, HMGN2, HMMR, HNRNPA2B1, HNRNPA3, HNRNPUL2, HP1BP3, HSP90B1, HYLS1, IFT52, INCENP, JPT1, KIF11, KIF14, KIF15, KIF18A, KIF18B, KIF20A, KIF20B, KIF23, KIF2C, KIF4A, KLF5, KNL1, KNSTRN, KPNA2, LAG3, LBR, LMNB1, LSM5, LY6D, MAD2L1, MELK, MIS18BP1, MKI67, MND1, MORN1, MXD3, MZT1, NCAPD2, NCAPG, NCAPG2, NCAPH, NDC80, NDE1, NEK2, NEURL1B, NMU, NSD2, NUCKS1, NUF2, NUSAP1, OIP5, PARPBP, PBK, PHF19, PHF20L1, PIF1, PIMREG, PITPNM3, PLK1, POC1A, PRC1, PRR11, PSRC1, PTMA, PTMS, PTTG1, RACGAP1, RAD21, RAD51AP1, REEP4, RELB, RNF26, SACK1D, SAPCD2, SFPQ, SGO1, SGO2, SHCBP1, SKA1, SMC4, SPAG5, SPC25, SPDL1, STMN1, SUGP2, TACC3, TAF3, TEDC1, TET2, THOP1, TICRR, TMPO, TOP2A, TPX2, TRIM59, TROAP, TST, TTK, TUBA1B, TUBA1C, TUBB, TUBB4B, UBALD2, UBE2C, UBE2S, ZNF8, ZNF888
Column: 13046_2026_3668_MOESM1_ESM.xlsx-SData_1-Unnamed_16

Genes (196): AASDH, ACSS1, ADA, ADGRE5, ANLN, ANP32E, ARHGAP11A, ARL6IP1, ARNT, ASPM, ATAD2, AURKA, AURKB, BCL2L12, BIRC5, BORA, BRCA2, BRIP1, BUB1, C6orf141, CBX5, CCNB1, CCNB2, CDC20, CDC25B, CDCA2, CDCA3, CDCA8, CDK1, CDKN3, CENPA, CENPF, CENPI, CENPM, CENPU, CENPW, CEP55, CEP85, CETN3, CFAP73, CHAC2, CHRNA5, CIT, CKAP2, CKAP2L, CKS1B, CKS2, CLSPN, CREG1, CT83, DBF4, DEK, DEPDC1, DEPDC1B, DERL3, DIAPH3, DLGAP5, DNAJA4, DNMT1, DTYMK, DVL1, DYNC2I2, E2F8, EAF1, ECT2, ELP4, EMC9, ESCO2, FABP5, FABP6, FAM111B, FAM216A, FAM81A, FANCI, FBXO42, FBXO5, FGFR1, FIGNL1, GEN1, GINS1, GPSM2, GSTCD, GTSE1, H1-3, H1-5, H2AZ1, H2AZ2, H4C3, HIRIP3, HMGB1, HMGB2, HMGN2, HMMR, HNRNPA1, INCENP, KIF11, KIF14, KIF18A, KIF20B, KIF23, KIF4A, KNL1, KNOP1, KNSTRN, KPNA2, L3MBTL3, LARS2, LMNB1, LMNB2, LRR1, LSM5, LSM6, MAD2L1, MCM10, MCM3, MCM8, METTL1, MKI67, MLF1, MNX1, MORC4, MTSS2, MVB12B, MYBL2, MZT1, NACC2, NAGS, NAP1L1, NASP, NCAPD2, NCAPD3, NCAPG, NCAPG2, NEK2, NEU3, NRN1, NUCKS1, NUCLEOLIN, NUDT1, NUF2, NUSAP1, OXSR1, PARPBP, PCLAF, PLK1, PRC1, PRKD3, PRKDC, PRR11, PSRC1, PTMA, PTTG1, RACGAP1, RAD51AP1, RANBP1, RDM1, RFC3, RGS12, RRM1, RRM2, RRP1, RRS1, SACK1D, SAPCD2, SGO2, SMARCAL1, SMC4, SNRPF, SNTB1, SPC25, STIL, STMN1, SUGP2, SUPT16H, TACC3, TIMELESS, TK1, TMEM74B, TNPO1, TOP2A, TPX2, TROAP, TUBA1B, TUBB, TUBB4B, TYMS, UBE2C, UBE2O, UBE2S, UBE2T, VRK1, WDCP, ZMYND10, ZNF525, ZWILCH, ZWINT
Column: 13046_2026_3668_MOESM1_ESM.xlsx-SData_1-Unnamed_17

Genes (198): ACYP1, ANLN, ASF1B, ASRGL1, ATAD2, ATAD5, BARD1, BLM, BRCA1, BRCA2, BRI3BP, C21orf58, C4orf46, CBX5, CCNE2, CDC6, CDCA5, CDK1, CDT1, CENPH, CENPK, CENPM, CENPU, CENPW, CENPX, CHAF1A, CKS1B, CLSPN, COMMD4, CPSF3, CTPS1, DDB2, DEK, DEPDC1B, DERL3, DHFR, DIAPH3, DNA2, DNAJC9, DNMT1, DONSON, DSCC1, DSN1, DTL, DTYMK, DUT, E2F1, E2F2, E2F7, E2F8, EME1, ESCO2, EXO1, EZH2, FADS1, FAM111A, FAM111B, FANCA, FANCI, FBXO5, FEN1, FIGNL1, FOXM1, FUS, GGH, GINS1, GINS2, GMNN, H1-3, H1-4, H1-5, H2AC16, H2AC20, H2AZ1, H2AZ2, H4C3, HELLS, HMGB1, HMGB2, HMGN2, HNRNPAB, IQCC, ITGB3BP, KIF11, KIF20B, KRT80, LIG1, LIN52, LMNB1, LMNB2, LSM3, MACROH2A1, MAD2L1, MASTL, MCM10, MCM2, MCM3, MCM4, MCM5, MCM6, MCM7, MCM8, MELK, MKI67, MND1, MNS1, MSH2, MXD3, MYBL2, NAP1L1, NASP, NCAPD3, NCAPG, NCAPG2, NCAPH, NEIL3, NRF1, NRGN, NSD2, NUDT1, NUP155, NUP85, ORC1, ORC6, PBK, PCLAF, PCNA, PEG10, PGP, PKMYT1, PLAU, POLE2, POLQ, PRC1, PRKDC, PSIP1, PSMC3IP, PTMA, RAD21, RAD51, RAD51AP1, RAN, RANBP1, RBBP4, RBBP7, RBBP8, RFC2, RFC3, RFC4, RFC5, RFWD3, RIF1, RNPS1, RPA2, RPA3, RPL23A, RRM1, RRM2, SFN, SHCBP1, SIVA1, SKA3, SLC1A4, SLC43A3, SLFN13, SMC1A, SMC2, SMC4, SNRNP25, SNRPG, SPC25, SSRP1, STIL, STMN1, SUPT16H, SUZ12, TCF19, TK1, TMEM106C, TMPO, TP73, TRIP13, TUBA1B, TUBB, TUBG1, TYMS, UBE2T, UHRF1, UNG, USP1, VRK1, WDHD1, WDR76, XRCC2, ZGRF1, ZNF367, ZWILCH, ZWINT
Column: 13046_2026_3668_MOESM1_ESM.xlsx-SData_1-Unnamed_18

Paper: PMC12998334 (part 1 of 6)
